Paper: PMC10783619 (part 2 of 3)
Source: Rummagene, which extracts columns of genes from supplementary tables. Genes are given as human symbols even where the study used another organism, and not in the table's order.

Column: mmc3.xlsx-Gene_MEvsMC-gene_name
Caption: the gene-protein pairs were significantly correlated, of which 95% were positively correlated (Figure 3A; **Table S2**)  Table S2. List of all gene-protein pairs, related to Figure 3
Genes (1086): A2M AAK1 ABCB6 ABCB7 ABCB9 ABHD17A ABHD2 ABI2 ABLIM3 ABRA ABT1 ACAD10 ACADSB ACE ACO2 ACOT1 ACTR1B ACTR8 ADAM23 ADAMTS17 ADAMTSL3 ADAR ADCY3 ADGRF5 ADGRG1 AFAP1L2 AFDN AFG1L AFMID AIG1 AKAP19 AKIP1 AKIRIN2 ALDH7A1 ALDH8A1 ALKBH5 AMY2B ANKRD23 ANKRD37 ANKRD39 ANKRD6 ANKS3 ANTKMT ANXA4 APOB APOL3 APP AQP1 ARAP3 ARF1 ARFGAP1 ARHGAP1 ARHGAP31 ARHGAP39 ARHGEF10L ARHGEF15 ARHGEF16 ARHGEF3 ARHGEF4 ARHGEF9 ARL6IP1 ARL6IP4 ARL6IP6 ARMH4 ARSB ASAP1 ASAP2 ASB4 ASPSCR1 ATCAY ATOSB ATP1A1 ATP2A3 ATP2B4 ATP5F1B ATP5F1C ATP5MC3 ATP5PB ATP5PD AUP1 B3GNT2 BAD BANP BBS5 BCAR3 BDH1 BICD1 BOLL BOP1 BORCS6 BPHL BRAT1 BRD3 BRF1 BRI3BP BRMS1L BST2 BTBD2 BTNL9 BYSL C14orf39 C15orf40 C1orf115 C1orf52 C4orf36 C6orf120 C9orf40 CAB39 CACNB1 CACNG6 CADPS2 CALM1 CALU CAMK2B CAP2 CAPN15 CAPZA2 CARD10 CARM1 CASP4 CASQ2 CASZ1 CAV3 CBX2 CC2D1A CC2D2A CCDC124 CCDC136 CCDC85B CCDC9 CCDC97 CCER2 CCN1 CCND3 CD300LG CD38 CD40 CDC16 CDH15 CDH5 CDK18 CDK6 CDKN1B CDS2 CEACAM19 CEBPB CEP70 CERS1 CFAP107 CFAP298 CFAP53 CFD CFLAR CHCHD3 CHCHD7 CHD4 CHGB CHP1 CIMAP1D CIMIP2B CKAP4 CKB CKMT2 CLASRP CLCN1 CLCN3 CLCN7 CLEC14A CLEC2L CLN6 CNKSR2 COL7A1 COX10 COX15 COX20 COX4I1 CPS1 CPSF1 CROCC CRYZ CS CSGALNACT1 CSRP3 CTBP1 CTTNBP2NL CXXC1 CYP4X1 D2HGDH DAP DAP3 DAPK3 DARS2 DAZAP1 DCLK3 DDAH1 DDRGK1 DDX49 DDX54 DDX56 DDX60 DECR1 DECR2 DEMA1 DENND3 DES DGCR2 DGLUCY DIRAS1 DLD DLL4 DNAJB2 DNAJB9 DNAJC1 DNAJC16 DNMBP DOC2B DOCK1 DOCK4 DOCK9 DOHH DPYSL2 DPYSL3 DSCAML1 DUS3L DUSP1 DUSP29 DYNC1I1 DYRK1B DZIP3 E4F1 ECEL1 ECI2 ECSIT EFNA1 EFR3B EGF EHHADH EIF4EBP3 EIF5A ELK3 ELMO1 ELP5 EMC10 EN1 ENDOV ENPP2 ENTPD3 ENTREP1 EPAS1 EPN1 EPS15 EPSTI1 ERBB2 ERBB3 ERG ERMP1 ESAM ETFA ETFDH ETS1 EXD3 F8 FAAH FADS1 FAM107A FAM111A FAM114A1 FAM131B FAM184B FAM193B FAM3A FAM50B FAN1 FASTKD1 FBXL15 FBXL22 FBXL8 FBXO27 FBXO31 FBXO36 FCMR FCSK FDX2 FEM1A FEM1C FGD5 FGF11 FGF9 FGFRL1 FH FHL2 FKBP8 FKBP9 FLI1 FLNB FLRT3 FLT1 FMO2 FNBP1L FOXJ3 FRMD6 FST FTCDNL1 FUCA2 FXYD4 G6PC3 GABRE GADL1 GAL3ST1 GALE GAMT GASK1A GATA2 GBP4 GDA GDF1 GFRA1 GGA2 GGCT GGT7 GHITM GIGYF1 GIMAP1 GIMAP4 GIMAP6 GIMAP7 GIMAP8 GIPC1 GJC1 GLG1 GLRX GLUD1 GLYR1 GMPR2 GNB1 GNB1L GNB3 GNL3 GNPTAB GNPTG GNRH1 GOLGA4 GOLPH3L GOT1 GOT2 GP1BA GPD1 GPD1L GPIHBP1 GPRC5B GPRC5C GPRIN3 GPSM2 GREB1 GRIK2 GRK5 GSDME GSTK1 GSTO1 GTF3C5 GUCY1B1 GYPC H1-10 H2AC6 H2AJ H2AX H3-3B HAS3 HCN1 HDAC1 HDGFL2 HECW2 HERC6 HEXD HEY1 HGS HIP1R HLA-E HMCN1 HMGCR HMOX2 HNRNPA0 HNRNPA3 HNRNPDL HNRNPL HNRNPM HNRNPUL2 HOMER1 HOXA10 HOXC4 HRAS HSD11B1L HSD17B11 HSPB6 HVCN1 HYAL1 HYCC1 HYI IDH2 IFI16 IFIH1 IFIT2 IFNGR2 IFT122 IFT70A IGFBP3 IMPA2 INAFM1 INKA1 INO80C INO80E INPP5D INPP5J IP6K2 IQGAP1 IRAG1 IRAG2 IRAK3 IRF2 IRF2BPL IRX3 ITGA1 ITGA5 ITGA6 ITPR1 JAG1 JAM2 JCAD JPH1 JPH2 JRKL JSRP1 JUN JUND KALRN KANK1 KBTBD13 KCNAB2 KCNC1 KCNJ12 KCNS3 KCTD7 KDM4B KIAA1191 KIRREL1 KIT KLF12 KLHDC8B KLHL25 KLHL26 KLHL33 KRABD2 KRTCAP3 LAMA3 LAMC1 LAP3 LARP6 LBP LBX1 LCN6 LDAH LDB2 LDHB LENG8 LGALS1 LGI4 LHFPL6 LHPP LIME1 LIN9 LMO4 LMOD1 LNX1 LOXL4 LPL LRATD1 LRCH1 LRCH4 LRP3 LRP4 LRRC20 LRRC25 LRRC3B LRRC42 LRRC45 LSMEM1 LSS LTBP2 LUZP1 LY75 MAD2L1BP MAFA MAFB MAFK MAGED1 MANSC1 MAP1S MAP2 MAP2K2 MAP2K6 MAP2K7 MAP3K14 MAP3K5 MAP4K2 MAP7D1 MAPDA MAST3 MB21D2 MBD3 MCF2L MCM4 MCTP1 MCUR1 MDH1 MECOM MED25 MED30 MED9 MERTK METRN METTL25 MFN2 MGAT5 MICAL2 MID1IP1 MIEF1 MIPEP MMRN2 MOB2 MOV10 MPC1 MRPL35 MRPS16 MRPS18B MRPS34 MRPS6 MRS2 MSANTD4 MSRB1 MSTN MT-ATP6 MT-CO1 MT-CO2 MT-CO3 MT-CYB MT-ND1 MT-ND2 MT-ND3 MT-ND4 MT-ND4L MT-ND5 MTCL2 MTIF2 MUL1 MVD MXD4 MYBPC2 MYF6 MYH1 MYH10 MYH6 MYLK2 MYO19 MYO1B MYO5C MYO9A MYORG MZF1 NAGPA NANOS1 NAV1 NAV2 NBEAL1 NCK2 NCOA4 NCOA7 NDNF NDUFA8 NDUFA9 NDUFAF7 NDUFS1 NDUFS2 NEBL NES NEURL1B NFASC NFIC NFKBIL1 NID1 NIM1K NINJ1 NINJ2 NIPAL3 NIPSNAP1 NLRP1 NME3 NNT NOC4L NOD1 NOP53 NOTCH4 NOVA2 NOXA1 NR0B2 NR1H2 NR1I3 NR2F6 NRF1 NRM NUBP2 NUDT13 NUDT7 NUSAP1 NYNRIN OAS2 OAS3 OAZ3 OBSL1 OGDH OGT OPA1 OPA3 OPN3 ORMDL3 OSBPL10 OSBPL7 OSMR OTUD5 OTULINL OXNAD1 P2RX5 P3H4 P4HA1 P4HA2 PACSIN2 PAFAH1B3 PAG1 PALM2AKAP2 PANK1 PAPPA PAQR4 PARP14 PARP4 PAX3 PBXIP1 PCCB PCDH1 PCDH17 PDAP1 PDE1C PDE2A PDE5A PDGFRB PDHA1 PDHB PDK4 PDLIM3 PDLIM5 PDLIM7 PEA15 PEAK1 PEAR1 PECAM1 PEMT PFKFB2 PFKL PGD PGM2 PHKG1 PHLDA3 PHLDB3 PHTF2 PIAS1 PIDD1 PIGQ PIGW PIK3C3 PIN1 PISD PITPNM1 PKD1 PLA2G2A PLBD1 PLCB4 PLCG1 PLGLB1 PLP2 PLPP7 PLSCR1 PLXNA2 PML PNMT PNPLA6 PNRC1 PODXL POGLUT2 POLE POLR2E POP7 POPDC3 POSTN PPARA PPARG PPFIA4 PPFIBP1 PPIF PPP1R14C PPP1R16B PPP1R18 PPP1R2 PPP1R3D PPP1R9B PPP3CA PPP3CB PPP3R1 PRDM4 PRDX4 PREX1 PRKAG2 PRKAG3 PRKCH PRKX PROB1 PRODH PROS1 PRUNE2 PSEN2 PSME4 PTCD3 PTDSS1 PTOV1 PTPDC1 PTPN9 PTPRB PTTG1IP PVALB PXYLP1 QPCT QTRT1 RAB12 RABAC1 RABL6 RAMAC RANBP1 RAPGEF3 RAPGEF5 RASA4 RASA4B RASGEF1B RASGRF2 RBFOX2 RBM18 RBM24 RBM33 RBMS2 RCBTB1 RDH13 RECQL5 RELB RELL1 RER1 RESF1 REX1BD RFNG RFTN1 RGMA RGMB RGP1 RGS5 RGS9BP RHOBTB1 RHOD RIPOR3 RMND5A RNF126 RNF144A RNF213 RNF220 RNPS1 ROGDI RPL13 RPL3L RPUSD4 RRP1 RRP12 RTN2 RTN4IP1 RUNDC3B S1PR1 SAC3D1 SAG SAMD9 SAR1B SASH1 SBK3 SBNO2 SCAMP3 SCAND1 SCGB1D2 SCML2 SCN1B SCN7A SCP2 SCRIB SCX SDHA SDHB SDHC SDSL SECISBP2 SEL1L3 SELENOH SELENOO SELL SEMA3G SEMA5A SEPTIN8 SERPINB6 SERPING1 SF3A3 SFMBT2 SGCB SGIP1 SH2B3 SH3BGRL2 SH3BP4 SH3D19 SH3KBP1 SH3PXD2A SH3RF2 SH3RF3 SHANK3 SHE SHISA2 SHLD2 SHROOM4 SIAH1 SIPA1L2 SIRPA SIRT5 SLC16A1 SLC16A10 SLC16A12 SLC16A7 SLC22A3 SLC22A4 SLC22A5 SLC25A15 SLC25A45 SLC25A5 SLC26A9 SLC2A4RG SLC2A8 SLC33A2 SLC35A1 SLC35D1 SLC35D2 SLC35F1 SLC38A4 SLC39A14 SLC39A8 SLC41A1 SLC43A2 SLC44A2 SLC50A1 SLC5A1 SLC7A7 SLCO3A1 SLFN11 SMAD1 SMIM11 SMOC1 SMPD3 SNAPC4 SNCAIP SNCB SNRK SNRNP70 SNRPA SNX33 SOCS2 SOS2 SOX7 SPAG16 SPARCL1 SPATA13 SPATS2L SPNS1 SPOCK1 SPON2 SPPL2B SPRED2 SPRING1 SPTLC2 SRGN SRPK1 SRPK2 SRPK3 SSBP2 ST3GAL2 ST6GAL1 ST8SIA5 STARD13 STARD8 STARD9 STAU2 STIM1 STIM2 STK10 STK11 STMN1 STOM STON1 STON2 STS STUB1 STX16 STX3 SUCLG1 SULF2 SUMF2 SWAP70 SYBU SYNGR2 SYNJ2 SYNJ2BP SZRD1 TACC1 TAF15 TAL1 TAL2 TAS2R4 TATDN3 TAX1BP3 TBC1D17 TBC1D8 TBCC TCEAL1 TEAD1 TELO2 TESK2 TFPT TGFB3 TGM2 THAP7 THOP1 THSD1 TIE1 TIMCC TIMM8A TIMP3 TIMP4 TJAP1 TJP1 TLCD4 TLE5 TMBIM6 TMCO4 TMED4 TMEM101 TMEM115 TMEM120A TMEM158 TMEM175 TMEM205 TMEM259 TMEM266 TMEM273 TMEM86A TMEM86B TMT1A TMUB1 TNFRSF8 TNFSF10 TNFSF12 TNK2 TNNC2 TNNI3 TNRC18 TNS3 TP53BP2 TP63 TPD52L1 TPM3 TRAM2 TRIB1 TRIM16 TRIM22 TRIM28 TRIM69 TRIM7 TRIO TRIP10 TRIR TRMT2A TRPC4AP TSEN2 TSHZ3 TSPAN14 TSPAN3 TSPAN8 TSPYL1 TSR3 TTC39A TUBGCP5 TUSC2 TXNRD3 TYRP1 UBE2I UBE2L6 UBQLN2 UBTD1 UBXN1 UCHL3 UGT3A1 UNK UPF3A UQCRC2 USP6 UTP14A UTRN VAPA VASH1 VDAC3 VEGFA VIPR1 VLDLR VPS26C VSIR VWF WBP1L WDR25 WDR33 WDR37 WNT4 WSB2 XAF1 XPNPEP2 XTBD1 YBX2 YIPF2 YJU2 YPEL2 YWHAE ZBTB37 ZBTB45 ZBTB49 ZC3H3 ZCCHC24 ZDHHC8 ZFP90 ZNF133 ZNF141 ZNF181 ZNF213 ZNF219 ZNF234 ZNF254 ZNF273 ZNF283 ZNF316 ZNF385D ZNF414 ZNF415 ZNF425 ZNF426 ZNF44 ZNF444 ZNF512 ZNF524 ZNF550 ZNF574 ZNF581 ZNF600 ZNF626 ZNF627 ZNF653 ZNF701 ZNF764 ZNF774 ZNF783 ZNF787 ZNF865 ZNFX1 ZNHIT2 ZNRF1

Column: mmc3.xlsx-Prot_MEvMC-Gene_Name
Caption: the gene-protein pairs were significantly correlated, of which 95% were positively correlated (Figure 3A; **Table S2**)  Table S2. List of all gene-protein pairs, related to Figure 3
Genes (889): AASS ABCB7 ABCB8 ABCF1 ABHD10 ABHD11 ACAA1 ACAA2 ACAD8 ACAD9 ACADM ACADS ACADSB ACADVL ACAT1 ACO1 ACO2 ACOT13 ACOT2 ACOT9 ACSF2 ACSF3 ACSL1 ACSS1 ACSS3 ACTA1 ACTN1 ADHFE1 ADPRS ADSL ADSS1 AFG1L AFG3L2 AGBL1 AGK AGL AHCY AIFM1 AK2 AK3 AKAP1 AKTIP ALDH1B1 ALDH2 ALDH5A1 ALDH6A1 ALDH7A1 ALDH9A1 ALDOA ALDOC AMPD3 ANP32A ANP32E ANXA6 ANXA7 AP1G1 APIP APOBEC2 APOO APOOL ARHGAP10 ARHGDIA ARHGDIB ARL2 ART3 ASAH1 ASB14 ASB4 ATAD1 ATAD3A ATG7 ATIC ATL2 ATP2A1 ATP5F1A ATP5F1B ATP5F1C ATP5F1D ATP5F1E ATP5IF1 ATP5MC1 ATP5ME ATP5MF-PTCD1 ATP5MG ATP5MJ ATP5MK ATP5PB ATP5PD ATP5PF ATP5PO ATP6V1D ATP6V1H ATP8A1 ATPAF1 AUH BAG1 BCAT2 BCKDHA BCKDHB BCKDK BCL2L13 BCS1L BDH1 BDH2 BLMH BPHL BZW1 C10orf71 C1QBP CA3 CAB39 CACNA1S CACNA2D1 CACNB1 CACNG1 CAMK2A CAMK2B CAP2 CAPZA1 CAPZA2 CAPZB CARM1 CARS2 CASQ1 CASQ2 CASTOR2 CAV1 CAV3 CAVIN2 CAVIN4 CBR1 CBR4 CCDC127 CCPG1 CDC37 CHCHD3 CHCHD4 CHCHD7 CISD1 CISD3 CKB CKMT2 CLIP1 CLPB CLPX CMBL CMC2 CNST COA3 COA6 COL15A1 COL4A1 COL4A2 COMTD1 COPA COPB1 COPS3 COQ10A COQ3 COQ5 COQ6 COQ7 COQ8A COQ9 CORO7-PAM16 COX11 COX15 COX19 COX4I1 COX5A COX5B COX6A2 COX6B1 COX6C COX7A1 COX7A2 COX7A2L COX7B COX7C COX8A COXFA4 CPT1B CPT2 CRAT CRYZ CS CSDE1 CSE1L CSRP3 CTNND1 CTSD CTTN CUL5 CYB5A CYB5R1 CYC1 CYCS CYRIB CZIB DAG1 DAP3 DARS2 DBT DCTN4 DCXR DDAH1 DDB1 DECR1 DEPTOR DHCR7 DHODH DHRS7 DHRS7C DIABLO DIAPH1 DLAT DLD DLST DMAC2L DMD DNAJA1 DNAJA3 DNAJA4 DNAJC11 DNAJC19 DRG2 DTNA DUSP3 DYSF EARS2 ECH1 ECHDC1 ECHDC2 ECHDC3 ECHS1 ECI1 ECI2 ECPAS ECSIT EEF1A2 EEF1G EEF2 EEF2K EGFLAM EHD1 EIF2B1 EIF2S1 EIF2S3 EIF3B EIF4A1 EIF4A2 EIF4G1 EIF4G3 EIF5 EML1 ENO3 EPHX1 EPRS1 EPS15 ERI3 ERMP1 ETFA ETFB ETFDH ETFRF1 FABP3 FAHD1 FAM162A FAM240C FASTKD2 FASTKD4 FERMT2 FH FHL3 FHOD1 FILIP1 FIS1 FMC1 FN3K FREM2 FRMD3 FUNDC1 FUNDC2 FXN FYCO1 GALK1 GAMT GAPDH GATD3 GCDH GCN1 GCSH GFM1 GGCT GGH GHITM GK GLO1 GLRX GLRX5 GLUD1 GNG11 GOT1 GOT2 GPD1 GPD1L GPD2 GPHN GPS1 GPT GRB2 GRHPR GRPEL1 GSK3A GSTK1 GSTO1 GTPBP10 GUF1 GUSB HACD1 HADH HADHA HADHB HAGH HARS2 HAX1 HCCS HDDC2 HDDC3 HDHD5 HEBP1 HEXB HIBADH HIBCH HINT1 HINT2 HMCN2 HMGCL HMOX2 HOMER1 HOOK3 HSD17B10 HSD17B4 HSD17B8 HSDL1 HSDL2 HSPA2 HSPA9 HSPB1 HSPB3 HSPB6 HSPD1 HSPE1 HTRA2 IAH1 IARS2 IBA57 IDH2 IDH3A IDH3B IDH3G IGFN1 IMPA2 IMPDH2 IPO7 ISCA2 ISCU ISOC2 ITGA6 ITGB1BP2 IVD JPH1 JPH2 JSRP1 KGD4 KLHL34 KPNA1 KPNA4 L2HGDH LAMA2 LAMC1 LAMTOR1 LAMTOR3 LANCL2 LARS2 LDAF1 LDHA LDHB LDHD LETM1 LGALS1 LIMCH1 LIPE LMNB2 LNPK LONP1 LRPAP1 LRPPRC LRRC20 LRRC47 LRRFIP2 LRSAM1 LYPLAL1 LYRM4 LYRM7 MAIP1 MAOB MAP1S MAPK9 MAPKAPK2 MAPRE2 MARS2 MAVS MCAT MCCC1 MCCC2 MCEE MCFD2 MDH1 MDH2 ME3 MECR MFN2 MGLL MICOS13 MIMS1 MIPEP MLYCD MMAA MMAB MMUT MOB2 MPC2 MRPL1 MRPL10 MRPL11 MRPL13 MRPL15 MRPL16 MRPL17 MRPL20 MRPL21 MRPL23 MRPL28 MRPL33 MRPL37 MRPL39 MRPL4 MRPL40 MRPL41 MRPL44 MRPL45 MRPL46 MRPL47 MRPL48 MRPL49 MRPL54 MRPL55 MRPS10 MRPS11 MRPS14 MRPS15 MRPS16 MRPS17 MRPS18B MRPS21 MRPS22 MRPS23 MRPS25 MRPS27 MRPS30 MRPS31 MRPS33 MRPS34 MRPS35 MRPS5 MRPS6 MRPS7 MRPS9 MRRF MSN MT-ATP6 MT-CO2 MT-CYB MT-ND2 MT-ND4 MT-ND5 MTARC2 MTCH1 MTCH2 MTDH MTIF2 MTOR MTPN MTRES1 MTX1 MTX2 MUL1 MUSTN1 MYBPC1 MYBPC2 MYBPH MYCBP MYH1 MYH2 MYH4 MYH7 MYH7B MYH8 MYL1 MYL11 MYL3 MYL5 MYL7 MYLK2 MYOZ1 MYPN NAA50 NAMPT NAXE NCALD NCEH1 NCK2 NDRG2 NDUFA10 NDUFA11 NDUFA12 NDUFA13 NDUFA2 NDUFA3 NDUFA5 NDUFA6 NDUFA7 NDUFA8 NDUFA9 NDUFAB1 NDUFAF2 NDUFAF4 NDUFAF7 NDUFB1 NDUFB10 NDUFB11 NDUFB3 NDUFB4 NDUFB5 NDUFB6 NDUFB7 NDUFB8 NDUFB9 NDUFC1 NDUFC2 NDUFS1 NDUFS2 NDUFS3 NDUFS4 NDUFS5 NDUFS6 NDUFS7 NDUFS8 NDUFV1 NDUFV2 NDUFV3 NFIC NFS1 NFU1 NHERF2 NID1 NIF3L1 NIPSNAP3A NLN NLRX1 NME1-NME2 NMNAT3 NNT NOS1 NPEPPS NPLOC4 NRP1 NSF NT5C1A NUDT19 NUDT6 NUDT9 NUP93 NXN OCIAD1 OGDH OLA1 OMA1 OPA1 OSBPL6 OXA1L OXCT1 OXSM PACSIN3 PAFAH1B3 PALMD PARL PARS2 PBXIP1 PCCA PCCB PCMT1 PCYOX1 PCYT2 PDHA1 PDHB PDHX PDK2 PDLIM1 PDLIM3 PDP1 PDPR PERM1 PET100 PFKFB2 PFKM PFN1 PGK1 PGM1 PHB1 PHB2 PHKG1 PKM PLCD4 PLCL1 PLEKHF1 PLIN2 PLIN5 PLN PLPP1 PMPCB PNKD PNPT1 PODXL POFUT1 POLDIP2 POLG2 PPA1 PPA2 PPIF PPP1CB PPP1R14B PPP1R2 PPP2R1A PPP2R2A PPP2R5A PPP3CA PPP3CB PPP3R1 PPT1 PPTC7 PRDX1 PRDX3 PRDX5 PRKAR2A PRKRA PRMT1 PRMT5 PRODH PRPSAP2 PRR33 PRUNE1 PRXL2A PSMA3 PSMA4 PSMA6 PSMB1 PSMB3 PSMB4 PSMB6 PSMB7 PSMC1 PSMC3 PSMC4 PSMC5 PSMD10 PSMD11 PSMD12 PSMD2 PSMD3 PSMD7 PSME1 PSME2 PTCD3 PTGES2 PTGES3 PTGR3 PTPMT1 PTPN11 PTRH2 PVALB PYGM QRSL1 RAB12 RAB24 RACK1 RALB RAN RBM14 RBP1 RDH13 RDX RETREG3 RETSAT REXO2 RFTN1 RHOQ RHOT1 RIDA RMDN1 RNH1 RNPEP ROMO1 RP2 RPA1 RPIA RPL11 RPL22 RPL36 RPL9 RPS16 RPS20 RPS6KA3 RTN2 RTN4 RTN4IP1 RYR1 SAMM50 SAR1B SARS2 SCO1 SCP2 SDHA SDHB SDHC SDHD SFXN1 SFXN4 SGCA SGCB SGCD SGCG SH3GLB1 SHMT2 SIAE SIRT2 SIRT3 SIRT5 SLC16A1 SLC25A11 SLC25A12 SLC25A13 SLC25A19 SLC25A20 SLC25A3 SLC25A4 SLC25A42 SLC25A5 SLC25A6 SLC2A4 SLC37A4 SLC44A2 SLIRP SMAD4 SMARCC2 SMIM20 SMPX SMTNL1 SMTNL2 SNF8 SNTA1 SNX17 SOD2 SPR SPRYD4 SQOR SSBP1 STAC3 STIM1 STOML2 STRN3 STUB1 STX4 SUCLA2 SUCLG1 SUCLG2 SUOX SUPV3L1 SURF1 SVIL SYNJ2BP-COX16 SYNPO TACO1 TAMM41 TANGO2 TARS2 TATDN1 TBC1D17 TECR TFAM THEM4 THNSL1 TIMCC TIMM10 TIMM13 TIMM21 TIMM44 TIMM50 TIMM8A TIMM9 TIMMDC1 TIPRL TMEM120A TMEM126A TMEM143 TMEM182 TMEM223 TMEM38A TMEM38B TMEM65 TMEM70 TMLHE TMOD4 TMT1A TMX2 TMX4 TNNC1 TNNC2 TNNI1 TNNI2 TNNT3 TNPO3 TOMM20 TOMM22 TOMM40 TOMM70 TOR1A TPD52L1 TPI1 TPP2 TPPP3 TRAP1 TRIM25 TRMT10C TSFM TSN TSPAN8 TST TTN TUBA4A TUFM TXN TXN2 TXNDC9 TXNL1 TXNRD1 UBA1 UBE2M UBE2V2 UBFD1 UCHL3 UFD1 UPF1 UQCC6 UQCR10 UQCRB UQCRC1 UQCRC2 UQCRFS1 UQCRQ USO1 USP24 USP9X VAPA VARS1 VDAC1 VDAC2 VEZF1 VPS28 VWA8 WARS2 WDR1 WDR77 YARS2 YBX3 YME1L1 YWHAE YWHAG

Column: mmc3.xlsx-Gene_FEvsFC-gene_name
Caption: the gene-protein pairs were significantly correlated, of which 95% were positively correlated (Figure 3A; **Table S2**)  Table S2. List of all gene-protein pairs, related to Figure 3
Genes (1697): A4GALT AAMP AASDHPPT AASS ABCB6 ABCB7 ABCC1 ABCC4 ABCE1 ABHD17A ABHD2 ABHD5 ABL2 ABLIM3 ABRA ACADM ACADSB ACAP3 ACBD5 ACOX2 ACTB ACTN1 ACTR1B ACVR1 ADAM19 ADAM28 ADAM33 ADAMTS2 ADAMTS9 ADCK5 ADGRA3 ADGRB2 ADGRB3 ADGRE5 ADGRF5 ADIRF ADO ADORA2B ADRB2 ADRM1 AEBP1 AFDN AGAP2 AGO4 AGPAT5 AGTPBP1 AHI1 AIG1 AIRIM AK1 AKAP11 AKAP17A AKAP19 ALDH1A1 ALDH6A1 ALDH7A1 ALDOA ALKBH7 AMER1 AMOT ANGEL1 ANGPT2 ANGPTL4 ANKHD1 ANKRD23 ANKRD35 ANKRD37 ANKRD6 ANPEP ANTKMT ANXA1 ANXA11 ANXA2 ANXA6 AP1G1 AP2A1 AP2A2 AP3S1 APBB1IP APOBEC2 APOL3 APRT ARF1 ARHGAP28 ARHGAP4 ARHGAP42 ARHGAP45 ARHGDIA ARHGEF10L ARHGEF16 ARHGEF3 ARHGEF4 ARHGEF40 ARL10 ARL15 ARL6IP1 ARL6IP4 ARMCX3 ARMH4 ARPC1B ARPP19 ARRB2 ARRDC4 ARSB ASAP3 ASB14 ASMTL ASPSCR1 ATAD2 ATCAY ATE1 ATF4 ATG5 ATP13A1 ATP13A2 ATP2A1 ATP2A2 ATP2B2 ATP5F1D ATP5PB ATP6V0A1 ATP6V0A2 ATP6V0C ATP8A2 ATXN1L ATXN7L3B AUH AURKAIP1 AXIN2 AXL B3GALNT2 B3GAT3 B4GAT1 BACH2 BAD BAIAP2L1 BANF1 BASP1 BAZ2B BCL2L12 BCL9L BIRC6 BIVM BKGD BLOC1S1 BMPER BOP1 BORCS6 BPGM BRD3 BRF1 BTN3A1 BUD31 C11orf96 C12orf57 C19orf47 C1QB C1QTNF5 C1R C1orf122 C1orf198 C1orf35 C2orf69 C3 C4orf36 C4orf46 C5AR1 C5orf22 C6orf132 C6orf141 CACNB1 CACNG1 CACNG6 CACUL1 CADM2 CALML6 CALR CALU CAMK1 CAMK2A CAMK2B CAMK2D CAPN3 CAPN7 CAPRIN1 CARD8 CARM1 CASZ1 CATSPERE CAV3 CAVIN1 CAVIN3 CBR3 CC2D1A CCDC107 CCDC12 CCDC124 CCDC141 CCDC160 CCDC186 CCDC22 CCDC85B CCDC88B CCDC9 CCDC93 CCDC97 CCHCR1 CCM2 CCNJ CCR10 CCR3 CD248 CD2AP CD320 CD38 CD3E CD63 CD99 CDC25B CDC34 CDH15 CDIN1 CDK18 CDKAL1 CEBPB CEBPD CENPH CENPL CENPP CENPT CENPX CEP131 CEP57L1 CEP70 CEP85L CFAP107 CFAP298 CFAP410 CFAP61 CFD CFL1 CFLAR CHCHD3 CHCHD7 CHGB CHIC1 CHKB CHM CHML CHMP1A CHMP6 CHP1 CHPF CHRD CHST15 CIAO2B CIB1 CIDEA CILP CIMAP1D CIMIP2B CITED4 CKB CLASRP CLEC3B CLIC1 CLPX CLTA CLTB CMTM3 CMTR2 CNKSR2 CNN2 CNOT6L CNP COG4 COL12A1 COL16A1 COL18A1 COL1A1 COL1A2 COL5A1 COL6A1 COL6A2 COL8A2 COMMD6 COMT COMTD1 COPE COX14 COX15 COX20 COX6A1 COX6A2 CPEB3 CPPED1 CPVL CPXM2 CRABP2 CRCP CRIP1 CRIP2 CROCC CRYM CS CSGALNACT1 CSNK1G2 CSPG5 CST3 CTBP1 CTDSP1 CTNNA1 CTU2 CUEDC1 CUL4A CXCR2 CYB5R3 CYBA CYLD CYP11A1 CYP4X1 CYTIP DACT2 DAD1 DAGLA DAPK3 DARS1 DAZAP1 DBNDD2 DBT DCAF15 DCLRE1A DDAH2 DDHD1 DDHD2 DDI2 DDRGK1 DDT DDX23 DDX39A DDX54 DDX56 DDX60 DECR1 DEDD2 DENND1B DENND2B DENND5B DENND6A DES DFFA DGAT1 DHPS DHRS7B DHTKD1 DHX34 DHX40 DIPK1A DIRAS1 DIS3 DLAT DLD DMWD DMXL2 DNAAF9 DNAH10 DNAJB2 DNAJC1 DNAJC28 DNALI1 DNM1 DNM1L DNMBP DNPH1 DOCK3 DOCK4 DOCK9 DOHH DOK5 DPM3 DPP7 DPT DPYSL2 DTX2 DUS1L DUS3L DUSP23 DUSP29 DVL1 DYRK1B DYSF E2F3 E4F1 EDF1 EEF1A2 EEF1B2 EEF1D EFEMP1 EGLN2 EHHADH EIF2AK2 EIF4G3 ELN ELOF1 ELOVL5 ELP3 EMC6 EMILIN1 EMILIN2 EMP3 ENC1 ENKD1 ENO3 ENSA ENTPD3 ENTREP1 EPB41L4A EPHB6 EPN1 ERBB2 ERCC8 ERN1 ERP29 ERRFI1 ESRRG ESYT1 EXD3 EXOC6 F8 FAAH FAAP20 FAM107B FAM110A FAM124A FAM135A FAM184B FAM193B FAM20C FAM220A FAM50B FAM78B FAM90A1 FANCM FARP1 FASTKD2 FAU FBLN1 FBN1 FBN3 FBP2 FBRSL1 FBXL12 FBXL15 FBXL4 FBXL6 FBXL8 FBXO10 FBXO3 FBXO30 FBXO40 FBXO46 FBXW10B FBXW2 FBXW5 FCGR3B FCHO2 FCSK FDX2 FEM1A FEM1B FGF9 FHL2 FKBP2 FKBP4 FLNA FLVCR1 FMN1 FMNL1 FNBP1L FNDC1 FOSL2 FOXO6 FSTL1 FSTL3 FXYD1 FZD1 GABARAPL1 GABRR2 GADD45A GADD45B GADD45GIP1 GALK1 GALNT16 GALNT17 GAMT GAPDH GAREM1 GARIN1A GAS1 GAS6 GAS7 GATC GBE1 GBP2 GBP4 GCFC2 GCLM GCSH GDF1 GDF10 GDI1 GFPT2 GFUS GGT1 GHITM GIMAP4 GIMAP8 GIPC1 GJC1 GLIPR2 GLIS3 GLRX GLUD1 GMPPB GNB1L GNB2 GNG7 GNPDA2 GNPTAB GNPTG GOLGA8N GOT2 GP1BA GPAA1 GPD1L GPRASP3 GPS1 GPSM2 GPX1 GPX4 GRM2 GSR GSTA4 GTF3C3 GTF3C4 GUCY1A1 GUCY1A2 GUF1 GUK1 GULP1 GYPC H1-10 H2AJ H2AX H2AZ1 H3C6 HADHB HAS3 HBP1 HCFC2 HCN1 HCST HDAC10 HDAC5 HDGFL2 HERC5 HERC6 HEXD HEY1 HGS HIBADH HM13 HMG20A HMGB2 HMGN5 HMOX1 HNRNPM HOXA4 HOXA9 HOXB2 HOXC11 HOXC6 HOXC9 HRAS HS6ST1 HS6ST3 HSD11B1L HSD17B3 HSDL2 HSF1 HSF2 HSPA2 HSPB1 HSPBP1 HTD2 HTRA1 HYAL4 HYI IBTK IDO1 IDUA IER5L IFI44 IFI44L IFIT3 IFNAR2 IFRD1 IGFBP6 IGSF10 IGSF11 IGSF8 IGSF9B IKBKB IL1RAP IL31RA IMP3 IMPA2 IMPACT IMPDH1 INAFM1 INF2 INHBE INO80C INO80E INPP5J INSR INTS1 INTS11 IP6K2 IRAK2 IRAK3 IRF3 ISCA1 ISLR ISOC2 ITGA10 ITGA7 ITGAD ITGAV ITGB2 ITGB3BP ITPRID2 ITSN2 IZUMO4 JAG2 JAGN1 JDP2 JMY JOSD2 JPH2 JSRP1 JTB JUND KALRN KAZN KCNJ12 KCNK7 KCNMA1 KCTD8 KCTD9 KDELR3 KDM7A KIAA1191 KIAA1217 KIAA1671 KIFC2 KLC1 KLF10 KLF12 KLF13 KLHDC8B KLHL12 KLHL36 KNTC1 KRABD3 KREMEN1 KRTCAP2 L3MBTL2 LACTB2 LAMB3 LARP6 LBX1 LCLAT1 LDHA LDHB LENG8 LETM1 LGALS1 LGI4 LGSN LIAS LIFR LIMD2 LIME1 LIN37 LIN7B LINGO1 LMAN1 LMBR1 LMF2 LMNA LMNB1 LMNB2 LMO4 LMOD1 LMOD3 LNX1 LONP1 LOXL1 LRBA LRCH4 LRFN4 LRP12 LRP3 LRRC2 LRRC20 LRRC45 LRRC8B LRRN4CL LRRTM2 LRSAM1 LRWD1 LSM10 LSM4 LSM7 LSP1 LTBP4 LZTS1 MACROD1 MAD1L1 MAF1 MAGEE1 MAP1A MAP1S MAP2K2 MAP2K3 MAP3K2 MAP3K5 MAP3K7 MAP3K9 MAP7D1 MAPK12 MAPKAPK2 MAPKBP1 MARCO MARF1 MARVELD1 MAST3 MBD3 MBNL2 MBOAT7 MBTPS2 MCAM MCM4 MCM8 MCUR1 MDFI MDH1 MDN1 MED11 MED22 MED23 MED25 MEDAG MEF2A MEGF6 MELTF METRN METTL26 MFAP2 MFAP4 MFAP5 MFSD12 MGME1 MICAL1 MICAL2 MIER2 MIF MINDY4 MIOS MIPEP MLF2 MLLT1 MMAA MMP15 MMP2 MMP25 MPDZ MPHOSPH10 MPHOSPH9 MPV17 MRC2 MRGPRF MRPL30 MRPL34 MRPL35 MRPL48 MRPL53 MRPL54 MRPL55 MRPS16 MRPS26 MRPS34 MRPS6 MRS2 MRTFA MRTFB MT-CO1 MT-CO2 MT-CYB MT-ND4L MT-ND5 MT1M MTAP MTFR1L MTMR1 MTO1 MTPAP MTX3 MUC3A MVB12B MVD MXD4 MYADML2 MYBPC2 MYDGF MYL1 MYL11 MYL6 MYL9 MYO18B MYO19 MYO1G MYO5C MYO9A MYORG MYOZ1 MYSM1 MZF1 MZT2A MZT2B NAA10 NAA35 NAA38 NAA60 NAF1 NAGA NAMPT NARS1 NAV2 NCALD NCBP3 NCK2 NCKAP5L NCLN NCOA2 NCOA4 NCR3LG1 NDN NDUFA9 NDUFAF3 NDUFAF7 NDUFB11 NDUFS1 NDUFS7 NEDD1 NELFB NENF NFATC2 NFIC NFKBIB NINL NIPAL3 NKAIN1 NKD1 NMB NMD3 NME3 NMNAT3 NMRK1 NNT NOC2L NOC4L NOCT NOD1 NOL3 NOP53 NOXA1 NPAS2 NPDC1 NPNT NR1H2 NR2F6 NRG2 NRGN NRIP1 NRSN2 NT5C NT5C3A NTHL1 NTM NTRK2 NUBP1 NUBP2 NUBPL NUDC NUDT19 NUTF2 NXPE3 OAS3 OBSL1 OGFOD3 OGFR OLFM1 OPA1 ORC2 ORMDL2 OSBPL5 OTUD3 OTUD5 OTULIN OXLD1 OXSM P2RY2 P2RY6 P3H3 P3H4 P4HA1 P4HB PACSIN3 PAF1 PAGR1 PAK4 PALM PALMD PAM16 PAPOLG PAQR3 PARP14 PARP9 PAX1 PAXX PBXIP1 PCCB PCF11 PCNX1 PCOLCE PCOLCE2 PDAP1 PDE1C PDE7B PDGFD PDHA1 PDHB PDK1 PDLIM1 PDLIM3 PDLIM7 PDP2 PDPN PDSS2 PDZD2 PELI3 PEMT PEPD PEX1 PEX11G PEX13 PFKFB2 PFKFB4 PFN1 PGAM1 PGAM2 PGAM5 PGBD1 PGM5 PGPEP1 PGR PHB2 PHF7 PHGDH PHRF1 PIAS2 PIGT PIH1D1 PIN1 PIP5K1A PITPNM1 PITX2 PKD1 PKP2 PLA2G12A PLA2G2A PLA2G4A PLA2G4F PLAAT3 PLAC9 PLB1 PLBD2 PLCB4 PLD3 PLEKHF1 PLIN4 PLP2 PLPP1 PLXNA1 PLXNA3 PLXNB2 PMEPA1 PMP22 PNMT PNPLA2 PNPLA3 PODN PODXL2 POLD1 POLDIP3 POLE4 POLR1B POLR2E POLR2I POLR2J POLR2L POLRMT POMK POP5 POP7 PPARA PPIB PPIP5K1 PPP1CA PPP1R12C PPP1R14A PPP1R14C PPP1R15A PPP1R16A PPP1R1A PPP1R27 PPP1R37 PPP1R3B PPP1R3D PPP3CB PPP3CC PPP4C PRAF2 PRDX3 PRELID1 PREPL PREX1 PRICKLE1 PRKAA1 PRKAB2 PRKCD PRKCSH PRMT9 PROB1 PROSER1 PROX2 PRPS1 PRR12 PRRT4 PRRX1 PRSS23 PRSS56 PRTG PRUNE2 PRX PSMB10 PSMC3 PSMC3IP PSME4 PTBP1 PTDSS1 PTGES PTGFRN PTGS1 PTMA PTMS PTOV1 PTPA PTPDC1 PTPRD PTPRU PUF60 PUSL1 PWWP2B PXYLP1 PYCR3 PYGB PYGM RAB11B RAB1B RAB3GAP2 RABAC1 RABL6 RAD17 RAD21 RAD23A RAF1 RAG1 RAI1 RALGAPA1 RAMP1 RANBP1 RANBP3 RAP2A RASA3 RAVER2 RBAK RBCK1 RBM42 RBMS2 RBP1 RBPMS2 RC3H1 RC3H2 RCAN2 RCBTB1 RCN3 RECQL5 RELB RELL1 RER1 RET REV1 REX1BD RFC1 RFNG RFTN1 RFWD3 RFX1 RFX2 RGS5 RHEB RHOD RHOG RICTOR RIF1 RIMKLA RIPOR2 RIPOR3 RMP64 RNASEK RNF103 RNF126 RNF14 RNF146 RNF166 RNF180 RNF216 RNF220 RNH1 RNPEP RNPS1 RORC RPL10 RPL13 RPL13A RPL18 RPL18A RPL21 RPL28 RPL29 RPL36 RPL3L RPL41 RPLP0 RPLP2 RPN1 RPRD1A RPS15 RPS19 RPS19BP1 RPS2 RPS21 RPS28 RPS6KA4 RPS6KB2 RPS9 RPSA RRAS RRBP1 RRP1 RSPRY1 RTCA RTL8A RTL8C RTN2 RTN4RL1 RUFY1 RUVBL2 S100A10 S100A11 S100A4 S100A8 S100A9 S1PR4 SAC3D1 SAFB SAFB2 SAMHD1 SAP30L SART1 SASH1 SBNO2 SCAF1 SCAMP3 SCAND1 SCARA5 SCARF2 SCGB1D2 SCGB2B2 SCML2 SCN1A SCN1B SCN7A SCNM1 SCP2 SCRIB SCX SCYL2 SDC2 SDHC SEC31B SECISBP2L SELENOH SELENOM SELENOO SELENOP SELENOW SELL SEMA3B SEMA3F SEMA6A SEMA6C SEPSECS SERF1A SERINC3 SERPINE1 SERPINH1 SF3A2 SF3A3 SFRP2 SFT2D2 SH2B2 SH2B3 SH3BGRL2 SH3BGRL3 SH3D19 SH3GL1 SH3GLB2 SH3KBP1 SH3PXD2A SH3RF2 SIKE1 SIL1 SIRPA SIRT5 SIVA1 SIX2 SKI SLC12A6 SLC13A3 SLC14A1 SLC16A12 SLC16A2 SLC22A5 SLC23A2 SLC25A15 SLC25A36 SLC25A37 SLC25A40 SLC25A51 SLC25A6 SLC26A1 SLC26A2 SLC26A9 SLC29A2 SLC29A4 SLC2A4RG SLC33A2 SLC35E3 SLC35F1 SLC35F5 SLC35G1 SLC38A10 SLC38A11 SLC38A4 SLC39A3 SLC41A1 SLC47A1 SLC49A3 SLC49A4 SLC4A2 SLC4A7 SLC5A1 SLC66A3 SLC6A20 SLC6A9 SLC75A1 SLC8A3 SLCO3A1 SLIT2 SLK SMAD1 SMARCA4 SMC2 SMDT1 SMOC1 SMPD2 SMTNL2 SNAPC2 SNAPC4 SNCG SNN SNRK SNRNP70 SNRPA SNTA1 SOD2 SOD3 SORBS3 SORL1 SOS1 SP110 SP2 SPAG16 SPATA13 SPDYE3 SPEG SPIDR SPNS1 SPOCK1 SPON2 SPPL2B SPRTN SPRYD4 SPTB SRFBP1 SRGAP2 SRPK1 SRPK2 SRPX SRPX2 SRRT SS18L1 SSBP4 SSH2 SSNA1 SSR2 ST3GAL2 STARD3 STAT1 STAU2 STIM1 STIM2 STIP1 STK11 STK33 STON2 STRC STRIP2 STUB1 STX10 STX11 SUCO SUGP2 SUMF2 SUPT16H SUPV3L1 SURF4 SVBP SWT1 SYNC SYNJ2BP SYNPO2L SZRD1 TAGLN TAGLN2 TAL2 TAPBPL TASOR2 TATDN3 TBC1D10B TBC1D17 TBC1D3B TBC1D8 TBCEL TBX1 TCEA3 TCF25 TCIRG1 TCOF1 TDRD1 TDRD3 TECRL TEDC1 TELO2 TENT2 TEPSIN TESK1 TET2 TFDP2 TFE3 TFPI TGFB1 THAP3 THAP7 THAP8 THBS3 THOP1 THSD4 THUMPD1 THY1 TIMM8A TIMP1 TJP1 TLE2 TLE5 TMA16 TMA7 TMBIM1 TMBIM6 TMCO4 TMED3 TMED9 TMEM109 TMEM11 TMEM121B TMEM131 TMEM147 TMEM158 TMEM160 TMEM175 TMEM176A TMEM176B TMEM192 TMEM205 TMEM222 TMEM223 TMEM234 TMEM245 TMEM250 TMEM259 TMEM266 TMEM43 TMEM52 TMEM54 TMEM64 TMEM86A TMEM91 TMEM97 TMEM98 TMLHE TMSB10 TMT1A TMUB1 TMX3 TNC TNFAIP6 TNFSF10 TNIK TNK2 TNKS2 TNNC2 TNNI2 TNNT3 TNRC18 TNRC6A TNXB TOGARAM2 TOMM7 TOPBP1 TP53I13 TPD52L1 TPGS1 TPM1 TPM2 TPM3 TPPP TPPP3 TRABD TRAPPC5 TRAPPC9 TRIB1 TRIL TRIM16 TRIM44 TRIM52 TRIM69 TRIP6 TRIR TRIT1 TRMT112 TRPC4AP TSC22D4 TSFM TSHR TSPAN4 TSPO TSPYL1 TSR3 TSSC4 TTC39A TTC7A TTC9 TTL TTLL11 TTLL3 TUBA1A TUBA4A TUBB TUBB2A TUBB4B TUBB6 TUSC1 TUSC2 TXNIP TXNL4A TXNRD1 TYRP1 U2AF2 UBAC2 UBE2I UBE2J2 UBE2V1 UBP1 UBR2 UBR7 UBTD1 UBXN1 UBXN4 UCHL3 UEVLD UNC45A UQCC3 UQCRC2 USF2 USP21 USP31 USP46 UTP15 UTP18 UVSSA VAMP2 VANGL2 VASN VASP VAT1 VDAC1 VDR VEGFA VIM VSIG10 VWA8 WDR13 WDR26 WDR37 WDR83OS WEE1 WFS1 WRN WSB2 XAF1 XIRP1 XPR1 XRN1 XXYLT1 XYLT1 YBX2 YDJC YIF1A YIF1B YJU2 ZBTB24 ZBTB4 ZBTB43 ZBTB45 ZBTB5 ZC2HC1C ZC3H12C ZC3H18 ZC3H3 ZDHHC11 ZDHHC11B ZDHHC24 ZDHHC8 ZFAND2B ZFP28 ZFP30 ZFP91 ZFTA ZFYVE16 ZIC1 ZIK1 ZKSCAN2 ZKSCAN7 ZKSCAN8 ZMAT3 ZMAT5 ZMYND19 ZNF10 ZNF12 ZNF134 ZNF141 ZNF154 ZNF181 ZNF184 ZNF189 ZNF200 ZNF207 ZNF219 ZNF224 ZNF225 ZNF23 ZNF233 ZNF234 ZNF235 ZNF254 ZNF264 ZNF268 ZNF273 ZNF281 ZNF283 ZNF285 ZNF316 ZNF322 ZNF329 ZNF333 ZNF33A ZNF354A ZNF382 ZNF383 ZNF414 ZNF420 ZNF426 ZNF428 ZNF43 ZNF440 ZNF444 ZNF45 ZNF451 ZNF467 ZNF480 ZNF507 ZNF512 ZNF518B ZNF524 ZNF529 ZNF548 ZNF549 ZNF550 ZNF554 ZNF555 ZNF558 ZNF579 ZNF580 ZNF582 ZNF585B ZNF593 ZNF598 ZNF614 ZNF615 ZNF641 ZNF655 ZNF665 ZNF674 ZNF677 ZNF688 ZNF701 ZNF704 ZNF717 ZNF737 ZNF750 ZNF761 ZNF770 ZNF771 ZNF772 ZNF775 ZNF776 ZNF778 ZNF783 ZNF787 ZNF790 ZNF791 ZNF8 ZNF805 ZNF808 ZNF84 ZNF865 ZNF92 ZNG1B ZNHIT2 ZNRF1 ZSCAN29 ZSCAN30 ZSCAN9

Column: mmc3.xlsx-Prot_FEvsFC-Gene_Name
Caption: the gene-protein pairs were significantly correlated, of which 95% were positively correlated (Figure 3A; **Table S2**)  Table S2. List of all gene-protein pairs, related to Figure 3
Genes (680): AASS ABCB7 ABCB8 ABCF1 ABHD10 ABHD11 ACAA1 ACAA2 ACAD8 ACAD9 ACADM ACADSB ACADVL ACAT1 ACO2 ACOT13 ACOT2 ACSF3 ACSL1 ACSS1 ACSS3 ACY1 ADD3 ADI1 ADSL AFG1L AFG3L2 AGO2 AGPAT3 AIFM1 AK2 AK3 AKAP9 ALDH4A1 ALDH9A1 ALDOA ALDOC ANK3 ANKRD2 ANXA6 APOO APOOL ARHGDIA ARL2 ARL8A ARMCX3 ART3 ASAH1 ASB14 ASPH ASRGL1 ATAD3A ATP2A1 ATP5F1A ATP5F1B ATP5F1C ATP5F1D ATP5F1E ATP5IF1 ATP5MC1 ATP5ME ATP5MF-PTCD1 ATP5MG ATP5MJ ATP5MK ATP5PB ATP5PD ATP5PF ATP5PO ATPAF1 ATPAF2 AUH BAG2 BANF1 BCAT2 BCKDHA BCKDHB BCKDK BCL2L13 BCS1L BDH1 BPHL BTF3L4 C11orf58 C1QBP CAB39 CACNA1S CACNA2D1 CACNB1 CACNG1 CALU CAMK2A CAP2 CAPN1 CAPZA2 CAPZB CARD19 CARM1 CARS2 CASQ1 CASQ2 CAV3 CBR1 CBR4 CDS2 CFL1 CHCHD3 CHCHD4 CHCHD7 CHMP3 CISD1 CKB CKMT2 CLPB CMBL CMC2 COA6 COL1A1 COL3A1 COL4A1 COMTD1 COQ10A COQ3 COQ5 COQ6 COQ8A COQ9 CORO7-PAM16 COX15 COX19 COX20 COX4I1 COX5A COX5B COX6B1 COX6C COX7A1 COX7A2 COX7A2L COX7B COX7C COX8A COXFA4 CPNE3 CPT2 CRAT CS CSDE1 CTSD CUL2 CUL5 CYB5R3 CYC1 CYCS D2HGDH DAP3 DARS2 DBT DCTPP1 DCXR DDAH1 DDOST DECR1 DEPTOR DES DHODH DHTKD1 DIABLO DLAT DLD DLST DMAC2L DMD DNAJA3 DNAJC11 DNAJC19 DTNA DYSF ECH1 ECHDC1 ECHDC2 ECHS1 ECI1 ECI2 ECPAS EEF1E1 EFHD1 EIF2B3 EIF4A1 EIF4A2 EIF4G1 EIF4G2 ELN EMILIN1 ETFA ETFB ETFDH ETFRF1 FABP3 FAHD1 FAM162A FAM240C FASTKD4 FDXR FH FHL3 FHOD1 FLAD1 FMC1 FN3K FRMD3 FUNDC1 FXN G3BP2 GATD3 GBE1 GCDH GCN1 GCSH GET1-SH3BGR GFM1 GFM2 GGCT GHITM GK GLRX GLRX5 GLUD1 GNAS GNG12 GOT1 GOT2 GPC1 GPD1 GPD1L GPD2 GRB2 GRHPR GRPEL1 GSN GSTK1 GSTO1 GUF1 GYS1 H1-2 H3-7 HADHA HADHB HAGH HARS2 HAX1 HCCS HDDC2 HDDC3 HDGF HDHD3 HDHD5 HIBADH HIBCH HINT1 HINT2 HMGCL HOOK3 HSD17B10 HSD17B8 HSDL2 HSP90AB1 HSPA9 HSPB1 HSPB6 HSPD1 HSPE1 HTRA2 IARS2 IBA57 ICMT IDH2 IDH3A IDH3B IDH3G IDI1 IGFN1 IMPA2 IPO7 ISCA2 ISCU JPH1 JSRP1 KGD4 KLHL31 KPNA1 LAMB1 LAMB2 LANCL2 LARS2 LBP LDHB LDHD LETM1 LGALS1 LIMCH1 LMCD1 LMNA LNPK LPIN1 LRPAP1 LRPPRC LRRC20 LTA4H LYPLA1 LYRM7 MAIP1 MAP1S MAP3K20 MAP7D1 MAPK12 MARCKS MARS2 MCAT MDH1 MDH2 ME3 MEMO1 METTL26 MFF MICOS13 MIMS1 MIPEP MLYCD MMAA MMUT MPC2 MRC2 MRPL1 MRPL10 MRPL11 MRPL15 MRPL16 MRPL21 MRPL23 MRPL28 MRPL3 MRPL33 MRPL37 MRPL39 MRPL4 MRPL40 MRPL41 MRPL44 MRPL45 MRPL46 MRPL48 MRPL49 MRPL50 MRPL54 MRPL9 MRPS10 MRPS11 MRPS14 MRPS15 MRPS16 MRPS17 MRPS18B MRPS21 MRPS22 MRPS25 MRPS27 MRPS30 MRPS31 MRPS33 MRPS35 MRPS5 MRPS6 MRPS7 MRPS9 MRRF MSRB3 MT-ATP8 MT-CO2 MT-CYB MT-ND2 MT-ND3 MT-ND4 MT-ND5 MTDH MTIF2 MTRES1 MTX2 MYBPC2 MYBPH MYCBP MYG1 MYH2 MYH4 MYH8 MYL1 MYL11 MYL7 MYLK2 MYO18B MYO1B MYOM1 MYPN NAGK NAPG NAXE NCALD NDUFA10 NDUFA11 NDUFA12 NDUFA13 NDUFA2 NDUFA3 NDUFA5 NDUFA6 NDUFA7 NDUFA8 NDUFA9 NDUFAB1 NDUFAF4 NDUFAF7 NDUFB1 NDUFB10 NDUFB11 NDUFB3 NDUFB4 NDUFB5 NDUFB6 NDUFB7 NDUFB8 NDUFB9 NDUFC1 NDUFC2 NDUFS1 NDUFS2 NDUFS3 NDUFS4 NDUFS5 NDUFS6 NDUFS7 NDUFS8 NDUFV1 NDUFV2 NDUFV3 NEK7 NEXN NFIC NFS1 NFU1 NIPSNAP3A NIT2 NME1-NME2 NMNAT3 NNT NPTN NSF NUBPL NUDT19 NUDT6 NUDT9 NUP155 OCIAD1 OGDH OMA1 OPA1 OXA1L OXSM PALMD PBXIP1 PCCA PCCB PCYOX1 PCYT2 PDCD6IP PDCL3 PDHA1 PDHB PDHX PDK2 PDLIM3 PDP1 PDPR PET100 PFKFB1 PFKFB2 PFKM PGM1 PGP PHB1 PHB2 PIN4 PLCB1 PLCL1 PLEC PLN PLS3 PMPCB PNKD PNPT1 POLDIP2 PPA1 PPA2 PPIF PPM1F PPP1R14B PPP1R2 PPP2R2A PPP3CA PPP3CB PPP3R1 PPT1 PRDX1 PRDX3 PRDX4 PRDX5 PRKAA1 PRMT1 PRODH PRXL2A PSAP PSME4 PTCD3 PTER PTGES2 PTGES3 PTGR3 PTPMT1 QRSL1 RAB12 RAB18 RAB1B RAB7A RAB9A RACK1 RALA RBKS RBP1 RDH13 RDX RETSAT REXO2 RFTN1 RHOQ RMDN1 ROMO1 RPL11 RPL22 RPL23A RPL9 RPLP2 RPN2 RPS13 RPS6 RTN2 RTN4 RTN4IP1 RYR1 SAMM50 SAR1B SARS2 SCAF8 SCCPDH SCO1 SDHA SDHB SDHC SDHD SELENBP1 SETD3 SFXN1 SFXN4 SH3GLB1 SIRT3 SIRT5 SLC16A1 SLC25A11 SLC25A12 SLC25A19 SLC25A20 SLC25A3 SLC25A4 SLC25A42 SLC25A5 SLC25A6 SLC36A2 SLC37A4 SLIRP SMARCC2 SMPX SNF8 SNTA1 SOD2 SPARCL1 SPG7 SPR SPRYD4 SSBP1 ST13 STIP1 STOML2 STUB1 SUB1 SUCLA2 SUCLG1 SUCLG2 SULT1A3 SUOX SURF1 SVIL TACO1 TATDN1 TBC1D17 TFAM THNSL1 TIMCC TIMM10 TIMM13 TIMM21 TIMM44 TIMM50 TIMM8A TIMM9 TIMMDC1 TLN2 TMEM109 TMEM120A TMEM126A TMEM143 TMEM223 TMEM245 TMEM65 TMEM70 TMLHE TMOD4 TMT1A TMX4 TNNC2 TNNI2 TNNT3 TOMM20 TOMM22 TPP1 TPPP3 TPR TRAP1 TRIM63 TRMT10C TSPAN8 TST TUFM TXN TXN2 UBE2I UBE2N UBFD1 UCHL3 UGP2 UMPS UQCC6 UQCR10 UQCR11 UQCRB UQCRC1 UQCRC2 UQCRFS1 UQCRH UQCRQ USO1 USP13 VAPA VARS1 VDAC1 VDAC2 VPS35L VPS36 VWA8 WARS2 WDR1 YARS2 YWHAH
